Gene lists read by software from the paper's tables and supplementary files (Rummagene). Names were converted to human gene symbols, whatever the organism studied; row order is not kept.

Genes (26): OR1A1 OR1A2 OR1B1 OR1C1 OR1D2 OR1D5 OR1E1 OR1E2 OR1F1 OR1G1 OR1I1 OR1J1 OR1J2 OR1J4 OR1K1 OR1L1 OR1L3 OR1L4 OR1L6 OR1L8 OR1M1 OR1N1 OR1N2 OR1Q1 OR1S1 OR1S2
Column: 12915_2021_962_MOESM1_ESM.docx-1-OR_Family_1
Caption: Natural variations in human ORs were mined from nucleotide sequence data of **1**  Additional file 1: Table S1. Nucleotide sequencing data sources used in the study. Table S2. Number of mutations in human ORs collected in the study. Table S3. Human ORs genes with functional annotation excluded from the study. Table S4. Conserved topological sites with functional implication in the GPCR activity. Table S5. Non-olfactory class A GPCRs used in topological annotation

Genes (68): OR2A1 OR2A12 OR2A14 OR2A2 OR2A25 OR2A4 OR2A42 OR2A5 OR2A7 OR2AE1 OR2AG1 OR2AG2 OR2AJ1 OR2AK2 OR2AP1 OR2AT4 OR2B11 OR2B2 OR2B3 OR2B6 OR2C1 OR2C3 OR2D2 OR2D3 OR2F1 OR2F2 OR2G2 OR2G3 OR2G6 OR2H1 OR2H2 OR2J1 OR2J2 OR2J3 OR2K2 OR2L13 OR2L2 OR2L3 OR2L5 OR2L8 OR2M2 OR2M3 OR2M4 OR2M5 OR2M7 OR2S2 OR2T1 OR2T10 OR2T11 OR2T12 OR2T2 OR2T27 OR2T29 OR2T3 OR2T33 OR2T34 OR2T35 OR2T4 OR2T5 OR2T6 OR2T7 OR2T8 OR2V1 OR2V2 OR2W1 OR2W3 OR2Y1 OR2Z1
Column: 12915_2021_962_MOESM1_ESM.docx-1-OR_Family_2

Genes (46): OR4A15 OR4A16 OR4A47 OR4A5 OR4B1 OR4C11 OR4C12 OR4C13 OR4C15 OR4C16 OR4C3 OR4C46 OR4C5 OR4C6 OR4D1 OR4D10 OR4D11 OR4D2 OR4D5 OR4D6 OR4D9 OR4E2 OR4F15 OR4F17 OR4F21 OR4F5 OR4F6 OR4K1 OR4K13 OR4K14 OR4K15 OR4K17 OR4K2 OR4K5 OR4L1 OR4M1 OR4M2 OR4N2 OR4N4 OR4N5 OR4P4 OR4Q3 OR4S1 OR4S2 OR4X1 OR4X2
Column: 12915_2021_962_MOESM1_ESM.docx-1-OR_Family_4

Genes (47): OR5A1 OR5A2 OR5AC2 OR5AK2 OR5AN1 OR5AP2 OR5AR1 OR5AS1 OR5AU1 OR5B12 OR5B17 OR5B2 OR5B21 OR5B3 OR5C1 OR5D13 OR5D14 OR5D16 OR5D18 OR5F1 OR5H1 OR5H14 OR5H15 OR5H2 OR5H6 OR5I1 OR5J2 OR5K1 OR5K2 OR5K3 OR5K4 OR5L1 OR5L2 OR5M1 OR5M10 OR5M11 OR5M3 OR5M8 OR5M9 OR5P2 OR5P3 OR5T1 OR5T2 OR5T3 OR5V1 OR5W2 OR8U3
Column: 12915_2021_962_MOESM1_ESM.docx-1-OR_Family_5

Genes (30): OR6A2 OR6B1 OR6B2 OR6B3 OR6C1 OR6C2 OR6C3 OR6C4 OR6C6 OR6C65 OR6C68 OR6C70 OR6C74 OR6C75 OR6C76 OR6F1 OR6J1 OR6K2 OR6K3 OR6K6 OR6M1 OR6N1 OR6N2 OR6P1 OR6Q1 OR6S1 OR6T1 OR6V1 OR6X1 OR6Y1
Column: 12915_2021_962_MOESM1_ESM.docx-1-OR_Family_6

Genes (11): OR7A10 OR7A17 OR7A5 OR7C1 OR7C2 OR7D2 OR7D4 OR7E24 OR7G1 OR7G2 OR7G3
Column: 12915_2021_962_MOESM1_ESM.docx-1-OR_Family_7

Genes (22): OR8A1 OR8B12 OR8B2 OR8B3 OR8B4 OR8B8 OR8D1 OR8D2 OR8D4 OR8G1 OR8G5 OR8H1 OR8H2 OR8H3 OR8I2 OR8J1 OR8J3 OR8K1 OR8K3 OR8K5 OR8S1 OR8U1
Column: 12915_2021_962_MOESM1_ESM.docx-1-OR_Family_8

Genes (8): OR9A2 OR9A4 OR9G1 OR9G4 OR9I1 OR9K2 OR9Q1 OR9Q2
Column: 12915_2021_962_MOESM1_ESM.docx-1-OR_Family_9

Genes (35): OR10A2 OR10A3 OR10A4 OR10A5 OR10A6 OR10A7 OR10AD1 OR10AG1 OR10C1 OR10D3 OR10G2 OR10G3 OR10G4 OR10G6 OR10G7 OR10G8 OR10G9 OR10H1 OR10H2 OR10H3 OR10H4 OR10H5 OR10J1 OR10J5 OR10K1 OR10K2 OR10P1 OR10Q1 OR10R2 OR10S1 OR10T2 OR10V1 OR10W1 OR10X1 OR10Z1
Column: 12915_2021_962_MOESM1_ESM.docx-1-OR_Family_10

Genes (7): OR11A1 OR11G2 OR11H1 OR11H12 OR11H4 OR11H6 OR11L1
Column: 12915_2021_962_MOESM1_ESM.docx-1-OR_Family_11

Genes (12): OR13A1 OR13C2 OR13C3 OR13C4 OR13C5 OR13C8 OR13C9 OR13D1 OR13F1 OR13G1 OR13H1 OR13J1
Column: 12915_2021_962_MOESM1_ESM.docx-1-OR_Family_13

Genes (6): OR14A16 OR14A2 OR14C36 OR14I1 OR14J1 OR14K1
Column: 12915_2021_962_MOESM1_ESM.docx-1-OR_Family_14

Genes (22): OR51A2 OR51A4 OR51A7 OR51B2 OR51B4 OR51B5 OR51B6 OR51D1 OR51E1 OR51E2 OR51F1 OR51F2 OR51G1 OR51G2 OR51I1 OR51I2 OR51L1 OR51M1 OR51Q1 OR51S1 OR51T1 OR51V1
Column: 12915_2021_962_MOESM1_ESM.docx-1-OR_Family_51

Genes (24): OR52A1 OR52A5 OR52B2 OR52B4 OR52B6 OR52D1 OR52E2 OR52E4 OR52E6 OR52E8 OR52H1 OR52I1 OR52I2 OR52J3 OR52K1 OR52K2 OR52L1 OR52M1 OR52N1 OR52N2 OR52N4 OR52N5 OR52R1 OR52W1
Column: 12915_2021_962_MOESM1_ESM.docx-1-OR_Family_52

Genes (5): OR56A1 OR56A3 OR56A4 OR56B1 OR56B4
Column: 12915_2021_962_MOESM1_ESM.docx-1-OR_Family_56

Genes (21): OR10AC1 OR10J4 OR11H2 OR11H7 OR12D1 OR1D4 OR4C45 OR4E1 OR4F16 OR4F29 OR4F3 OR4K3 OR4Q2 OR52E1 OR52E5 OR56A5 OR5AL1 OR8J2 OR8U8 OR8U9 OR9G9
Column: 12915_2021_962_MOESM1_ESM.docx-2-Gene

Paper: PMC7866472
